Gene lists read by software from the paper's tables and supplementary files (Rummagene). Names were converted to human gene symbols, whatever the organism studied; row order is not kept.

Genes (10): BCOR, CSNK2B, CTNNB1, DDX3X, GPS2, KDM6A, LDB1, PTCH1, SMARCA4, TP53
Column: nihms386385.nxml--Gene
Caption: our cohort of 92 samples, we identified 12 significantly mutated genes (q < 0.1, **Table 1**)  Genes mutated at a statistically significant frequencyin 92 medulloblastomasCTNNB1PTCH1MLL2DDX3XGPS2TP53KDM6ABCORSMARCA4LDB1CTDNEP1(DULLARD)CSNK2B

Paper: PMC3413789
